Paper: PMC7304225
Source: Rummagene, which extracts columns of genes from supplementary tables. Genes are given as human symbols even where the study used another organism, and not in the table's order.

Column: 12931_2020_1402_MOESM4_ESM.docx-0-Table_S1_Top_50_genes_induced_by_T2_stimulation_followed_by_top_50_genes_induced_by_T17_stimulation; 12931_2020_1402_MOESM4_ESM.docx-0-Table_S1_Top_50_genes_induced_by_T2_stimulation_followed_by_top_50_genes_induced_by_T17_stimulation_5
Caption: To determine the response to T2 and T**1**  Additional file 4 Supplementary Table 1. Top 50 genes induced by T2 stimulation followed by top 50 genes induced by T17 stimulation
Genes (83): B3GNT6, TRABD2A, SERPINB7, LTF, ERMN, HS3ST4, SLC9A3, FETUB, PADI3, IL1R2, CPXM1, TNFRSF1B, ALOX15, SOCS1, TRPV6, SLC26A4, CCL26, GADD45G, NOS2, IL19, ADRA2C, CSF3, PARM1, SERPINB10, CXCL3, GLYATL2, CEACAM7, LRRC31, PRRX2, DPP4, CD83, CAPN14, CYTIP, SELL, CDH26, CXCL6, VWF, SELP, DEFB4A, ANO1, POSTN, OIT3, SUSD2, PGLYRP4, CLDN22, KCNK3, TREML2, TNFAIP6, DEFB4B, DUOXA2, CCL20, AWAT2, HP, PLA2G3, HAS2, IL4I1, SH2D1B, SLC5A8, LYPD1, SERPINB2, FCRL2, ITLN1, S100A7, DDIT4L, SLC24A3, OTOGL, DUOX2, EBI3, TNIP3, PI3, CASQ2, CLDN5, CXCL8, EPS8L3, CXCL1, SLC6A20, SLC39A8, CA2, NTRK1, IL17REL, SLC5A1, CISH, PDZK1IP1
